Paper: PMC5834810
Source: Rummagene, which extracts columns of genes from supplementary tables. Genes are given as human symbols even where the study used another organism, and not in the table's order.

Column: CAS-109-497-s001.xlsx-Sheet1-Unnamed_1
Caption: Ashkenazi Jews that were reported to be associated with susceptibility for breast cancer. Table **S1**  Click here for additional data file
Genes (83): ABO ADAM29 ADCY3 ADSS1 AHRR AMFR ANKLE1 ARRDC3 ASTN2 ATXN1 BABAM1 BCL2L11 CCDC88C CCND1 CDCA7 CDKAL1 CDYL2 CHST9 CNTNAP1 COX11 CREB5 CUX1 DCLRE1B DNAJC1 EBF1 ELL EMID1 ERBB4 ESR1 ESRRG FGFR2 FOXP1 FOXQ1 FTO GAREM1 GIPR GRHL1 HELQ HIVEP3 HNF4G HSPA4 INHBB KANSL1 KLHDC7A L3MBTL3 LGR6 LMO4 LMX1B LSP1 MAP3K1 MCM8 MDM4 MRTFA NREP NRIP1 NTN4 PDE4D PEX14 PHLDA3 PIDD1 PLA2G6 PRC1 PTHLH RAB3C RAD51B RALY RANBP9 SLC4A7 TAB2 TCF7L2 TERT TET2 TGFBR2 TNFSF10 TOX3 TRIM46 VGLL3 WDR43 XRCC6 ZBTB38 ZC3H11A ZMIZ1 ZNF365
